Paper: PMC3014388
Source: Rummagene, which extracts columns of genes from supplementary tables. Genes are given as human symbols even where the study used another organism, and not in the table's order.

Column: v1.xml-Table_1-Unnamed_0
Genes (42): BACH1, CBLB, CTH, CTSD, DNAJA4, DNAJB4, DNAJB9, DNAJC3, FOS, FTH1, FTL, FYN, GADD45A, GADD45B, GADD45G, GCLC, GCLM, GSK3B, HERPUD1, HMOX1, HSPA1A, JMY, JUN, LAMP2, MAFF, MAFG, MDM4, MT1E, MT1F, MT1G, MT1H, MT1M, MT1X, MT2A, PPP1R15A, SERPINH1, SLC30A1, SLC7A11, SQSTM1, THBS1, TNFRSF10B, XBP1
